Source: Rummagene, which extracts columns of genes from supplementary tables. Genes are given as human symbols even where the study used another organism, and not in the table's order.

Genes (11): CORO1A, CPNE5, IQCB1, MED31, MYMX, PI4K2B, RAP1GAP, UBLCP1, YBEY, YY1, ZNF773
Column: zsaf212.nxml-Table_3-Gene

Genes (7): CCDC3, MARCHF1, NOP53, SCUBE2, TMEM26, UBLCP1, WDR19
Column: supplementary_materials_author_name_fixed_zsaf212.pdf-16-TMEM26

Paper: PMC12795742
